Paper: PMC13771461
Source: Rummagene, which extracts columns of genes from supplementary tables. Genes are given as human symbols even where the study used another organism, and not in the table's order.

Column: mmc1.docx-0-Gene
Genes (5): CD86 IL10 IL4 IL6 MRC1
